Paper: PMC7596510
Gene lists read by software from the paper's tables and supplementary files (Rummagene). Names were converted to human gene symbols, whatever the organism studied; row order is not kept.

Column: 41598_2020_75688_MOESM2_ESM.xlsx-Sayfa1-Linked_Gene
Caption: identified the target genes of the three regulatory clusters we defined (see Supplementary Table **S1**)  Supplementary Table S1
Genes (251): TNR GRHL1 ACER2 PLK1 ADAD2 SETMAR TNS4 ATOSA ACOT4 CYP4B1 TMEM154 CERK DDI2 TNRC6A KPRP ZNF431 HES2 CAPNS2 MYH7B PRSS56 ATP10B NKD2 CTXND1 GDF15 MAST4 ADH7 DUSP7 AIG1 HTR7 ABHD12B TAC3 RAPGEFL1 PLEKHS1 NEDD4L ZNF750 GPC1 SEMA3F ELF4 FIMP1 PLA2G4F SPINK5 ZNF716 APOD FBN2 PPARG IGSF9 CLEC1B ZNF420 E2F2 SKIDA1 NKD1 PMM2 SSTR2 DHRS2 MACROH2A1 MCC CPAMD8 SCEL PARD6G MXRA7 FBXO45 AADAT TSEN2 CCRL2 CD2AP SEMA3B CENPN AGR2 TRIML2 MYO5C PLA2G2F S100P APOL1 ZNF761 ITGB8 IL36G MAML3 NUDT19 SPINT2 COLEC12 PROM2 FOXD1 VIPR1 ARHGAP6 SLC44A4 UAP1 KCNG1 BEND3 SOX14 MCCC2 MUC20 WNT7B CFAP45 KDM4B ASXL3 GATA3 TOMM40 TBX1 ERN2 MACC1 ZNF93 LIPC ZNF613 KIF5C THUMPD3 UTP14A LRIG1 TMEM79 SUCO PCBP3 SNAI2 SULT1B1 MMP28 ZG16B TDRD12 HDGFL1 CSTF2 ZNF257 CRACR2A ZNF44 KRT20 ALDH3B2 CYP4F22 PGLYRP3 ANKRD30B ADCY10 PROX1 ANKRD40CL ASIC5 SYK HSD17B2 AMTN PKM CRNKL1 KRT33A RIMKLB TSPAN13 ZNF626 CNKSR1 NECTIN4 PADI1 GPR161 PRKCD TSPEAR JPH1 TMC7 RNF43 TRIM23 LHFPL4 MYBPC1 LEAP2 COPA CDC25B BCL2L14 SOX5 CHP2 NUF2 CNTN1 UPK3A RCAN1 LYPD3 MSI2 PKP1 UGT1A10 RIMBP2 LY6K TAS2R38 LGALS4 GCNT3 COL7A1 ACKR3 GRK7 MTUS2 AGR3 TXNL1 MS4A18 PDE10A ARHGAP23 CRCT1 SLC1A5 EPSTI1 TMEM40 WSCD2 LYLDT1 ZMPSTE24 MKRN2OS LCMT1 C5orf52 IKZF3 SCNN1G SNX31 MECOM SACK1F XK SLC16A6 TRIP13 KRT13 TESK2 FOXN1 CCL16 PABPC1 HS3ST4 PLCH2 IVL CDC42SE1 TMEM132E HMGCS2 SPRY2 ONECUT2 FAM3B LGR6 IGFL4 GPR62 AGMO ONECUT1 ASS1 FGF9 CALML3 DCPH1 SLC6A11 ZDHHC3 TNNT3 BZW2 GLTP CKAP2L GSTM1 NOTUM LRRC63 TMEM238L FZD10 FXYD4 KLHL25 DENND2C GABRG3 NXPH3 CAPG BTG2 KRTAP5-8 BNIPL HOXC13 SMARCA4 GPR78 APOBEC3A PLCB4 USP3 FAM149A USP14 UGT2B10 IQANK1 TLCD3B SMIM35

Column: 41598_2020_75688_MOESM7_ESM.xlsx-Sayfa1-Gene
Caption: subtype (odds ratio = 31.33, p value = 1.786e-05) (Fig. 6b,c, see Supplementary Fig. **S6**)  Supplementary Table S6
Genes (5): PPP2CA APC TNKS2 GSK3B AXIN2
